Paper: PMC5987324
Gene lists read by software from the paper's tables and supplementary files (Rummagene). Names were converted to human gene symbols, whatever the organism studied; row order is not kept.

Column: BMRI2018-6784607.nxml--Processes
Caption: (PIK3CD), rapamycin (mTOR), and p70S6K [59, 60]. The data described above are summarized in **Table 3**  Aberrant miRNAs associated with invasion and metastasisVASH2 CDC42, CDH1, PAK2, BCL-2CDC42, CDH1, PAK2, BCL-2KLF6Beta-cateninBRD4CYLDPTEN, CDKN1APTEM, SMAP7HDAC6TLE1IKK alpha, TAB3AKTPIK3CD
Genes (8): AKT1, BCL2, MMP2, MTDH, PIK3CG, PTEN, SOX7, VEGFA

Column: BMRI2018-6784607.nxml--Target
Genes (7): AKT1, BRD4, CYLD, HDAC6, KLF6, PIK3CD, TLE1
